Paper: PMC13643995 (part 1 of 4)
Source: Rummagene, which extracts columns of genes from supplementary tables. Genes are given as human symbols even where the study used another organism, and not in the table's order.

Column: 12933_2026_3273_MOESM2_ESM.xlsx-Supplementary_Table_S6-Table_S6_The_coefficients_for_the_proteins_significantly_associated_with_individual_IR_index_using_ENET_model
Genes (1300): MST1 CNTN1 INHBB RAB3GAP1 CCN3 TNNI3 PDP1 FABP5 FLRT2 TGFBR3 PADI4 SSC5D BTN1A1 ICAM3 PRDX1 NME1 CD84 PRKD2 PCSK7 DNLZ GPI KLK7 AMBN EFNA4 NADK KEL RCC1 CSF3R ANKRA2 LYVE1 FBN2 TNFRSF10A GZMB PSRC1 ALPI ACTN4 CXCL16 HS6ST1 CA8 SPINT1 BMAL1 CEP290 GNPDA2 ATP6AP2 PPY SERPINA5 NAMPT IFNLR1 MXRA8 BGLAP GUCA2A VTA1 BOLA1 SELL CRYGD ATP6V1D GPA33 MYOM3 OSCAR NINJ1 DDAH1 WFDC12 ZNF174 ADAM22 CEP112 LMOD1 PLG CES1 MAEA TMPRSS11B IL36G AFAP1 MEGF11 P4HB ITGAM CSF1 NPY SEMA3F SH3BP1 IL10RB WIF1 PRDX5 DAND5 CEBPB LAMTOR5 ITGAV SNED1 CEND1 RARRES1 IDS TOP1 LY6D NFYA SPINT3 CHI3L1 CXCL3 CHEK2 ITGA2 BGN IDO1 MTUS1 SEZ6 ST13 C1orf56 TAP1 CCL15 IL1R2 CST5 NACC1 SLITRK2 BLOC1S3 COL4A4 AKAP12 TG PRCP VEGFB PTPRM MERTK STX6 CLEC4C COMMD9 MATN3 ARHGEF12 IGBP1 MAP2 SEPTIN8 DCBLD2 GIT1 CCL27 C1QA C1QBP LRP2BP NOS3 HDDC2 PALM GGT1 VAV3 RECK SLAMF8 BLOC1S2 VSIG4 ANGPTL3 CHM CNTN4 FGF19 IGF2BP3 C3 SIGLEC7 GH2 CCDC80 RTN4R SCRG1 RAB39B FASLG SELENOP AMIGO2 PTPRF GRPEL1 VNN2 HHEX PAK4 EFHD1 KIFBP GPD1 SBSN HMOX2 ODAM SPARCL1 HIP1 AGER ERBB3 ITGB2 ALPP SERPINA6 GRIN2B NCK2 SF3B4 PDGFC GID8 ADAM8 KLHL41 BPIFB1 PPM1F CHCHD6 CCL19 SRP14 ACAN BHMT2 PREB VMO1 IL15RA PDCL2 FGF2 ADAMTS13 NOTCH3 LATS1 FCRL5 TPK1 UBE2L6 COL18A1 IGFBP2 CHCHD10 CALY FUOM PRSS8 C4BPB FCRL1 CA7 RGMB CD55 IFI30 F10 ARHGAP1 PNLIP DMD RPGR LSM8 FKBP7 CD33 PDCD5 LSP1 CDH3 COCH ARHGAP25 PSAP VPS37A LAMA1 DCC RAB6B TNFRSF1B PPP1R14D CREBZF HSPA2 KLK6 GNE CCL3 TARM1 PLA2G7 FOLR1 CD34 ADIPOQ INSL4 CDHR1 PAPPA RRP15 TJAP1 ANXA5 VPS28 TLR4 EFCAB14 KCTD5 NT5E SYT1 BCAT2 CNTN3 ADGRE5 SELP TREM2 CD300C CLEC4G SIGLEC1 BID KLRF1 GRP MKI67 WFIKKN1 RTBDN CPA1 CXCL5 KLB SELE FSTL3 CD93 IL2 L1CAM TMPRSS15 MUC16 DOC2B VAT1 CTLA4 THBS4 XG CPM HNRNPK LRP1 TIMM8A SUSD5 EXTL1 LCN15 LBP LACRT SMAD5 ENOX2 SERPINI1 COMP YOD1 EIF2AK2 PXDNL ACOT13 ACE CHGB CAMLG PFKFB2 NTRK2 YJU2 IL1RN FGF7 AMBP PSG1 MUC13 IMPG1 BCL2L15 THY1 ZHX2 CNPY2 PECR CCT5 IMPA1 GCNT1 IGHMBP2 DDC TDO2 EPHA10 POLR2F SH3GL3 MANSC1 LPO ROBO2 PLXNB2 NOS2 TREH ADM DLGAP5 PLA2G10 MED21 CKB FAS SPAG1 MECR TMEM25 MRPL52 DDX39A ELN IL4 IDUA KRT8 STAT2 SIGLEC10 IL2RG GGT5 NEXN SATB1 LRRC37A2 NEO1 CORO1A DENND2B CLPS KLRC1 RIDA REG3G MYBPC2 PON1 GASK1A C1R CSTB MGMT PHYKPL SERPINB5 TBC1D5 CEP164 SNAP25 RANGAP1 METAP1 IFNGR2 BCAT1 HEPH ISM2 KCNC4 SCG3 CFP WASHC3 SMTN VAMP5 ARSA KRT5 ROR1 RANBP2 ITGB5 GHRHR KIF1C NDST1 GET3 FEN1 AGBL2 EIF4G3 LAYN PGF TNFRSF13B CLEC1A FDX2 TPPP3 MTR BRDT COL1A1 CLEC11A ACTA2 TBC1D23 PDCD6 CD200R1 GH1 IFNG FAM3D SIT1 CSF2 LIF BCL2L11 CGREF1 PON3 PROCR KHDC3L HSD11B1 C1RL SOX2 LRP11 WNT9A BAG4 PADI2 IL3 CTSS FKBP1B LY75 FCRL2 COL28A1 IMMT CHAD GLYR1 KLKB1 PRDX6 SERPINC1 TMOD4 MAPT TGFBR1 RNF31 ANPEP RGS8 CYTL1 YY1 DNPEP OGN GALNT2 FOLR2 LSM1 CSPG5 RBP2 MAX TYMP DLL1 NECTIN2 GBP2 PAFAH1B3 BANK1 LAG3 ECSCR PLB1 TNFRSF11A CCL22 MAD1L1 GIP SLIT2 CYP24A1 LHPP MANEAL FAM20A CRX PLSCR3 BCAM LGMN COL4A1 RAB10 AMPD3 VSIG10 HYOU1 MMP13 GNLY AMY2B ENOPH1 VWA5A FGF21 NRP2 IL33 SSH3 SCG2 IL17F NCS1 OMG ADAMTSL2 MIA ARTN NRP1 F7 FUS ENPP6 DCTN6 CFB CFC1 NAP1L4 AGRN ANKRD54 CTSV NRCAM ADA CCL28 S100A16 CD28 MYCBP2 GPNMB IGF1R HPSE CTRL DNAJB1 ANGPTL7 HEG1 HSBP1 MAGED1 CD163 CSNK1D COL9A1 TGFBI LILRB2 CRIM1 NPPC SLAMF6 KLK13 CCL23 ATP6V1F LILRA5 CD274 IGFBP7 FCGR3B CD2AP IGFBP6 ACE2 NME3 CD40LG CAMKK1 PLXDC1 CRH MLLT1 EGFR UGDH S100P ARL2BP LAT CASP1 CEACAM5 CCL18 CLEC4A FARSA TIMP4 CD74 FCRLB PYDC1 NPTXR CPLX2 NFATC3 GSTA3 KAZALD1 NCLN PLAT ING1 BRK1 GRN COL24A1 PDIA3 LILRA2 CIMIP4 SIRPA BSND IL18R1 AMOTL2 SLC51B DDX4 VTCN1 B3GAT3 DCTPP1 TMED10 RNF41 STAU1 TGFB1 ERBB2 SPON2 PSMA1 TNFRSF13C LILRA6 DTX2 LRRC38 PDIA5 SKAP1 MCEE UMOD CA14 PTPRZ1 TGFA MFAP3 PRSS2 CXCL8 CNTN2 GPKOW RBKS FCER1A GM2A BAIAP2 ULBP2 PLTP LEPR MFGE8 PTGR1 EIF4B CES2 NCAM2 CCL24 ZNF830 MYL3 CLSTN3 SMPD3 DCUN1D2 NAGK TPP1 CD8A TIPE2 DSG4 MAPK9 LILRA4 LGALS4 IGFBP1 SLAMF1 GJA8 ACP1 PZP GAGE2A MORC3 GSTM4 EPN1 GSTA1 SFTPA1 ENTPD2 DUSP3 FAM171A2 ZNF75D ASRGL1 NUCB2 HEPACAM2 CD86 TTR GGH PQBP1 VEGFD CD300E C9 ACAA1 RUVBL1 ADAM9 FMR1 HRAS CRYBB2 PHLDB2 BAG3 PBXIP1 B2M CD109 EP300 PTH1R SLC28A1 DDHD2 UBE2B LIFR GP2 ANGPTL4 ATXN2 PITHD1 KIRREL2 RAB11FIP3 AMDHD2 TLR3 FLT3 CHRDL1 GAD2 DLK1 TACSTD2 AHNAK2 ORM1 CXCL13 CEP43 PCNA PDZD2 NOMO1 LAMA4 CXCL12 NEFL CPXM2 IGFL4 FRZB S100A4 TSNAX IL2RB FABP9 CCDC28A GALNT10 PFDN4 KLK15 LAMP2 TXNDC15 HAVCR1 CTSL GP1BA NXPH3 DDX1 IL32 DDR1 IPCEF1 STXBP3 MMP3 GUK1 PTPRK CEP170 APOL1 PLXDC2 SMOC1 AP2B1 ATXN10 CCL2 IL1R1 F13B NENF CSRP3 ACP6 SEMA4D TPBGL SMAD1 PRC1 LTA4H DNAJA2 CPE AKR1B10 OMD RNF43 DPP4 CEACAM20 RFC4 FUCA1 C1QL2 PSMG3 GLRX PSMC3 IL17RB TFF3 LAMP1 SNAPIN CD300A DOK1 IL20 DAG1 NELL1 HSDL2 LRP2 PRL TACC3 TRIM21 CRELD1 VCAM1 SMPDL3A CEACAM21 EPHX2 SIGLEC5 BSG LAT2 SPRED2 SDC4 HS3ST3B1 TYRO3 NECAP2 BMP4 CD22 CLUL1 KLRK1 CD300LF STAB2 MEP1A PDGFA CELSR2 FGL1 CD207 ICAM5 CDH15 CALB2 AKT1S1 PTPN1 AMOT RARRES2 NDUFS6 NTF4 ATP1B3 PCARE UROS MATN2 NPTX1 EPO TK1 ATP1B1 MMP1 CD2 FETUB BTC TLR1 VASN CYB5R2 LAIR2 CCL26 FCER2 SUGT1 GAD1 AP1G2 SHBG NUDT2 PRSS27 ADAM12 DPP7 FGF12 BPIFB2 BHLHE40 IDI2 TSC1 B4GAT1 GALNT3 SERPINA4 NPHS1 COL15A1 LCP1 DOCK9 DBH TRIM26 STX16 TNFSF11 TMED4 RAB33A HNF1A SCT VWA1 TMED8 CRLF1 MMP7 RAB6A SULT2A1 GRHPR IGFBP4 CD276 PEPD MANSC4 CXCL11 BRD1 MET SNCG PTPN6 ST6GAL1 RPA2 ENG KIT CDA REG3A CD69 PI3 MCFD2 KCNH2 ABCA2 LPA CCL25 PMS1 SIGLEC6 CLSTN1 PVR OMP NHLRC3 AKR1B1 SFRP4 PODXL2 NFAT5 RLN1 CRNN JMJD1C ALCAM PLIN1 CEACAM16 CHMP6 PM20D1 CLU EPB41L5 CREG1 IL10RA FAM3C GHRL GABARAPL1 TDRKH CES3 SUMF2 CD3G APOF SMAD2 SUSD4 DSC2 IZUMO1 CDON LYSMD3 ITGB1 SULT1A1 CXCL17 IL1RAP REG1B GFRAL RBP5 GBP1 LILRB5 CPAP TNFSF12 GFOD2 SCLY BTD IL24 LDLRAP1 LRIG1 LRTM2 DCUN1D1 CCND2 FAM3B ART5 ICAM4 ARID4B SERPINE1 GADD45B VGF APOB CD1C SPINK2 GAS6 FZD8 HBQ1 ADAMTS8 ZBTB16 KLRD1 BST2 IL2RA DHRS4L2 SPOCK1 COPE DNM3 TIA1 HGS LILRA3 MAN2B2 WARS1 GAL GUCY2C NAAA SFTPA2 AMFR IL36R MYH9 SERPINA12 HRC CR2 FGR CACNA1H CABP2 ICOSLG DSG2 ARHGEF10 PNPT1 CTNNA1 EGFLAM RIPK4 ERN1 SH3BGRL2 F12 AGR3 NID2 IL36A DGKZ DTYMK PAMR1 PRELP PSCA DYNC1H1 MSR1 BCAN GSTT2B LPL PAGR1 PCDH17 TNFSF13 S100G FAP SPP1 BCL2 CCL20 TNXB DPEP1 TNFRSF8 FGFBP1 AMY2A TINAGL1 TNFRSF6B DTNB MPO DNAJA1 CTHRC1 TPT1 EDDM3B ROBO4 SCARA5 GYS1 PTPRB MILR1 CTSD ENO1 PDGFRB SMPDL3B TMED1 RPE DLL4 CDH22 FOXO3 PLA2G2A KLK14 TPM3 IQGAP2 GBP4 MTSS1 GPR37 CCL4 CD300LG PYY DSCAM NPDC1 SIGLEC15 CYB5A ITIH5 EFNA1 MB LTA DOK2 NGFR GSTP1 SEPTIN7 IGSF3 CST1 PLA2G1B EPS8L2 TIMP3 AGRP KIF20B SERPINA3 NOS1 SAP18 CA4 TFPI2 CC2D1A ADGRD1 RNASET2 IGLON5 AAMDC EIF4EBP1 PPP3R1 SLAMF7 RGMA LRRN1 CTSO SWAP70 PNLIPRP1 IL9 GFRA3 STX3 TP53INP1 MMP15 PXN ESAM CCN4 ARHGEF5 ENO3 KLK11 DCXR SHD POSTN SAT2 SMPD1 MUC2 LECT2 C2 DNAJC6 PON2 PDCD1LG2 ALDH3A1 ESPL1 MARCO MN1 TNFAIP2 OBP2B ADAMTS4 FNDC1 EVI2B MYOM2 FGA CD99 CEACAM6 CDH2 SHPK EDAR OFD1 SV2A ACVRL1 KDR TEX101 SEPTIN3 KIR2DL3 EDIL3 GPC5 LYPD8 LGALS1 BST1 FST IFNW1 GFRA1 TNFSF8 TCN1 TFF2 NAGPA IL16 RWDD1 HNMT INPP5D SERPINH1 DNAJC21 COX5B S100A12 ENPP2 CALCA C1QTNF1 POMC PENK PALM2AKAP2 CXCL10 CRISP2 SLITRK6 RRM2B CBLN4 APOH GKN1 CTSF PODXL PIGR SPINK8 EPHA4 PTH GLRX5 PTPRN2 APCS LTBR RAC3 ADAMTS16 MSMB MORN4 GOT1 USP47 SAT1 IGSF8 GFRA2 CD248 DDX25 MEGF9 ATP5F1D MRPS16 CD160 GLB1 ENDOU CBLIF SH2D1A SYNGAP1 PTP4A3 CCDC50 CLEC6A TFF1 RNASE4 CHL1 TSHB EPHA1 SIGLEC9 TADA3 SEMA4C UNC5D FGFBP3 GMPR GP1BB NLGN1 SAXO6 SNX2 ACADSB HSD17B3 AP3S2 VSIR C1QTNF9 CSNK2A1 WWP2 CFHR4 HYAL1 MSLN THAP12 CD209 TANK DNAJB8 PAG1 CHMP1A MCAM FCN2 CD164 SEPTIN9 TFPI CAPS THBS2 TMPRSS11D KIF22 RYR1 IL12RB1 GCC1 SCN3B FADD TNFRSF1A AOC3 CXCL6 TNF GCG CCL13 BMP6 SCGB1A1 PTTG1 DKK4 CDSN FLI1 IL4R NFASC C1orf116 ADGRE2 CILP SNX9 DNM1 BRD2 MLN HSPB1 BTLA SLC39A5 ENTPD5 APOC1 TNFRSF21 KITLG DPEP2 TPPP2 ESM1 CPA4 MRPL46 KIAA1549L MYO6 LDLR LAIR1 ISLR2 SYTL4 CCL8 NMI COL5A1 SYAP1 TAFA5 ATXN2L CLMP GAS2 NUDC AGXT CPOX VCAN ZP3 TRIAP1 SRC DAPK2 FOXJ3 PDGFRA ISM1 CCER2 LYPD3 TMPRSS5 F9 ADGRB3 CSF2RA ST3GAL1 DPP6 PTPRH

Column: 12933_2026_3273_MOESM2_ESM.xlsx-Supplementary_Table_S6-Unnamed_4
Genes (1202): PMVK ISLR2 CNTN3 PTP4A3 WNT9A MSR1 C5 CCN5 CD164 ACOX1 CCL24 VWC2L PREB IL3RA PGA4 CCDC80 NECTIN1 CST7 MAGED1 CTRB1 FUCA1 CEACAM20 NLGN2 TNFRSF1A TIA1 VSTM2L OLR1 MTUS1 TNFRSF12A CNP GADD45B RBP7 PON1 ITGAV FOLR1 IGSF8 PSAPL1 CCL7 LCAT ANGPTL2 GAST RRP15 CFC1 IL7R F11 RNASET2 EPHA4 DHODH MET MSMB CPA2 RBP5 SULT1A1 THAP12 GSTA1 C9 ANXA4 IL10RA S100A14 CLUL1 ADM AGRP MRC1 ZCCHC8 EPHB6 CTSL RGCC DPT NELL1 BLMH POLR2F CDSN FDX1 CRTAM TNXB RTBDN TJP3 CXADR SPARCL1 CLSTN2 BLNK LPL VIT NMI EGFR GSR STAB2 ENG NTF3 PIBF1 BAG3 RLN1 TGFBR2 BRD3 HSD17B14 KLRB1 PDXDC1 TNFRSF21 FLT3LG AREG SIGLEC7 HIF1A CTSC FCRLB PRRT3 BAX GH1 ITGBL1 IFNL2 POMC LTBR ANXA1 GUCA2A SOST AMY2A CSPG4 ERI1 IL33 TIMP1 SCP2 SPRR1B PTPRN2 IL17A MUCL3 VPS37A SCIN KIAA2013 TOP1MT HRG FOLR2 IL1R1 RRM2B NUDT15 ENO3 IPCEF1 AFAP1 CD1C KLK4 TRAF2 IVD CD276 DDAH1 CCL5 NFKB2 NDST1 NOS1 NHLRC3 LAMA4 PIK3IP1 CCAR2 PRDX6 SHBG NAGPA SELE KYAT1 LAMP1 LYPD3 RAB6B ADAMTS16 RAB6A PDCD1LG2 ALPI MNDA CPLX2 SEZ6L2 IL20 GGT5 STX16 FGFR2 F12 IL6R PLAU PAMR1 DPP4 S100A4 CD74 IGFBP7 PRKAR1A PFDN2 KRT8 ISM1 UHRF2 MAN1A2 ANGPTL1 AHSP PCDHB15 PPY NME3 CA14 TMPRSS5 PMCH BMP10 KDR LYPLA2 BRK1 SCGB1A1 NOTCH3 EGFLAM GCG CTSO GSTA3 CD3G CEACAM21 CD99 OGN REG3G CD14 CORO6 AMN ACHE CEACAM8 PGM2 CD163 SAT2 ZNF75D LMOD1 TCP11 ACP5 ANGPTL7 PRL TPMT A1BG LCN2 IMPG1 CALCB CLSPN UGDH LDLRAP1 RBFOX3 MSTN CPE LRP1 ENTR1 NEDD4L IL1R2 CPPED1 CD82 CEACAM3 LY75 EPHB4 S100P SPON2 DEFB116 CD99L2 HS3ST3B1 CLIC5 TNFRSF19 IL31RA SLITRK2 CAMLG PVR PDGFC HSP90B1 APOD ARNT CLMP CYB5R2 F9 CAMKK1 ADCYAP1R1 KRT18 CTHRC1 GLRX PVALB CD160 PLIN1 RWDD1 MDK CFH CCL13 M6PR MTSS1 MB DDX39A HS6ST2 ENPEP BTN3A2 FCGR2A TCN2 ASPN ADAM9 CXCL14 NINJ1 SEZ6L ICOSLG PGLYRP1 DRAXIN RNF4 IL17D GAD1 ITGA11 DOC2B LAG3 ECE1 NCAN ADA VPS28 UROS DCUN1D2 MMP12 THBD DSG4 VWC2 CTSV COCH NPTX1 SFTPA2 ADGRG2 S100A13 SMPD1 NPHS2 TNC AKAP12 CRYBB2 COL2A1 RBM19 CNTN4 CDCP1 TF UMOD CCN4 SCRG1 IL36G CFHR5 C1QA CEACAM19 MME ADAM12 WFIKKN1 CDC25A CHP1 C1QL2 HNMT SERPINB8 CNTN1 TGFBI GRN TXNDC5 CNTN2 FABP4 VEGFD RNASE6 TEK RNASE4 ADA2 GPNMB LRRN1 BAG6 SSC5D LYAR F13B PCNA CEMIP2 EDA2R GOT1 COL15A1 CXCL10 LILRA4 C1QTNF1 TNFSF13 CALY PRKD2 FGL1 KLK7 TSPAN15 VSIG10 CTSZ GYS1 CCL28 PALM FABP2 LRRC38 C1orf116 ALCAM BRME1 BLOC1S3 TDO2 CLEC4C KIRREL2 CA6 B2M IGFL4 IGFBP1 CHAD ATP1B4 AMBP TMEM132A MAX AXL CR2 PXN LRRC37A2 SNX18 MPI SFTPA1 MOG ALDH5A1 MFAP3L CLGN FH JMJD1C SERPINB5 ADAM15 CPQ MEP1B HPGDS PRSS8 TCL1A VSNL1 GALNT10 LYSMD3 GALNT2 MIA GASK1A SSC4D GPR15LG BECN1 SPINK5 COMT SPINK2 MERTK FES CCER2 PPM1B IL13RA1 SIRPA DSCAM MEPE WFIKKN2 XCL1 BID SLK RRM2 UXS1 NID1 TARS1 MANSC1 HEBP1 ALDH3A1 SUSD4 SIGLEC9 PRAME CD63 MMP10 SRP14 MCAM GDF15 NDUFS6 RBP1 LTBP2 THBS2 IGFBP2 FCGR3B FGF20 ENDOU SETMAR LAMB1 CD84 THSD1 ADAMTS13 STEAP4 SEMA3G RNASE1 FTCD IL17RB NMRK2 COL1A1 KHDC3L KLK14 OXT AP3S2 EDDM3B SCGB3A2 FGF9 ADAMTS15 KIF22 UPK3A ARTN CDHR2 VNN2 VEGFB CPM RANBP1 PODXL AOC1 DLGAP5 ADH4 SUGP1 NPY CLEC6A VEGFA GH2 PAIP2B SF3B4 SELP KLRD1 ACSL1 TXNRD1 ADAMTS8 SRPX HEG1 ITGB2 TEF TNFSF10 APOA2 DTYMK MICALL2 MYL6B CA4 REG4 LSP1 LY9 NUDT2 ATRN APOL1 LHB CD200 SMPDL3B SEZ6 SCRIB ZPR1 FLT4 REN PTPN9 IL16 PHOSPHO1 MYL4 EIF5A MANSC4 C1GALT1C1 CDON MTR SYNGAP1 SNAP29 AGR3 FSTL3 NT5E GPIHBP1 IQGAP2 BATF PPIE SPOCK1 BGLAP SPINK6 ANGPTL4 EZR DEFB118 VWA1 MLN CCS NCK2 F7 COX5B NELL2 PGF FRMD7 VCAN ART3 TNFRSF9 TPK1 STK24 ACE2 SMOC2 CEACAM5 SLIT2 DDR1 INHBC ZP4 DLK1 ERMAP RAB39B TCN1 CHRDL2 MCEMP1 ATXN10 CDH17 CCN2 SIGLEC15 AGT MXRA8 RIDA COL5A1 NUBP1 SPINK8 PAEP LGMN PDGFRA SPP1 RYR1 MATN3 LGALS3 SLC4A1 NPTX2 CANT1 PLTP CNPY2 HS6ST1 MELTF SNAPIN NDUFA5 GAS2 ARHGAP5 BCAN IL32 MNAT1 CD109 BRAP CRIP2 FCER2 FGF21 PZP TG LAMP3 EPB41L5 STC2 CHI3L1 LY6D TFPI QPCT AMFR LPO PRDX5 BAMBI RNF43 ERP44 SCARB1 TST CCL16 RELB CDH5 ICAM2 SH3BP1 SERPINH1 CREB3 SERPINA11 CALB1 EDIL3 NRXN3 DCC ICAM5 GHRHR NFYA PTH DCN CNTN5 CTNNA1 ITGB5 IMPA1 EDN1 IL2 TYRP1 EXOSC10 TIE1 MSLN BCL7B PTPRB ATP6V1G2 BSG ID4 DPP6 CHGB COL9A1 CDH22 LILRA6 CLU SLITRK1 TNFRSF4 AIF1L SERPINA7 NOS2 ADAM8 TPSD1 TNFRSF13B CPVL GP2 FCRL2 ATF2 SCT PCDH17 PCSK7 EDNRB HMCN2 CEP170 SFTPD HDDC2 CASP1 SMS PON3 LEP PCBP2 IL13RA2 RHOC CXCL11 ITGAM MFGE8 FAP IL18R1 ERN1 TIMD4 LMNB2 MFAP3 VEGFC VIM CFB FSTL1 ADGRB3 IL17C AMPD3 S100G FGFBP2 HSPG2 CREG1 SESTD1 ENAH PILRB DNM1 LILRB4 GZMH PAPPA GSAP TXNDC9 NCF2 ST3GAL1 KYNU CXCL13 SCG2 GAL IL24 ITGAL ERBB2 DMP1 MTSS2 IGSF3 SLMAP DKK3 PSPN PRG3 FCRL5 ENPP7 RASGRF1 ANKRA2 THRAP3 CTSD ADGRV1 KHK CEACAM1 TDRKH RTN4R PLA2G1B CSNK2A1 CILP LRTM1 LBP ASAH2 CYTL1 LONP1 GALNT3 PAM S100A3 C3 GPHA2 IGFBP6 CHCHD6 CST6 ARSA OSMR HEPH MYBPC2 TIGAR PENK PLA2G10 TEX101 AZU1 PLXDC1 LRPAP1 VNN1 GFRAL SCGB3A1 SMOC1 APOA1 TPRKB CSF2RB AMOT DIPK2B ACE PLA2G15 WFDC1 CAPS LELP1 AMIGO1 CLINT1 NTRK2 GBP1 PGLYRP2 DSG3 LRP11 ITGB6 WASHC3 DBN1 KIF1C NFASC THY1 PTPRH NTRK3 CST5 PI16 LZTFL1 FCAMR HCLS1 CCL15 RGS8 TXK CXCL9 GBP4 IL18RAP OMG ROBO1 IL12RB1 PTGR1 CLEC1A LPA POLR2A KIF20B EGFL7 GRIN2B TSHB WFDC12 SORCS2 DRC8 GOLM2 LIFR MMP1 CD7 CSF2RA PROS1 GFRA1 CASP10 SSNA1 IGF2BP3 DPP10 TFAP2A IGLON5 IL4R MAPK9 APEX1 HTR1A IL6 AGR2 FCRL6 EPGN CD36 IRAG2 DAND5 NGRN SCN4B LETM1 TARM1 LYPD1 YAP1 CASP4 CD300LG CPXM1 PRDX1 SLAMF8 KCNIP4 CLNS1A SERPINA4 IDO1 CD200R1 ANXA5 ADAMTSL5 IDUA TPR SIRT5 CD38 ADGRD1 ANGPTL3 ZNF174 NRP1 PRDX3 CRHBP LTA4H PRSS2 MEGF9 BCL2L11 HMOX1 PADI4 RBM25 STAU1 SDK2 NENF CCL22 S100A12 SEPTIN3 CD59 NUDC GM2A KLRK1 SCLY GFRA3 TXNDC15 MBL2 FSHB S100A16 MFAP4 CD55 FABP9 GALNT5 PYY SUMF2 STX6 CRTAC1 KIR3DL1 SIL1 SIGLEC10 INSL5 MMP3 CD34 CLEC4M THBS4 KLRF1 SLC28A1 CST1 ADAMTSL2 VTA1 MYO9B SCN3A GBP2 IL12B TYMP HIP1 GPA33 ENPP5 SCG3 LTA ARL2BP GAPDH PRSS27 ERBB4 CCL26 F3 SLC39A5 TFF1 ACAN PGD SMTN GRP COMMD9 CALCA CD4 CIT COL18A1 GFAP TMED1 TRAF3 PSMD5 KIR3DL2 SAMD9L PARD3 XPNPEP2 NARS1 CES3 CSF3 CLEC4G CCL27 PTH1R C6orf58 LGALS4 LACRT ADGRG1 C8B CD300C PRELP PRSS53 COL9A2 PCDH7 RECK KLHL41 KITLG CHIT1 TNN HMGCS1 PHLDB1 PNLIP CCL20 KLK13 CACNA1C TANK SYT1 DUOX2 GPR37 CXCL17 MTHFSD VTCN1 AMBN CRIM1 GIMAP8 SMAD5 CCL19 CSH1 OMD CD86 ITIH3 IL1RN BTLA HADH COPE TMED10 ILKAP CRNN HGF MORN4 CSF3R BRDT NRTN DDC TNF SLITRK6 IL34 GET3 FURIN MYOC SLAMF1 PER3 CCND2 APOM MMP15 CCN3 OBP2B CEACAM16 FOLR3 HDGF ACADM KLK8 CRLF1 SIGLEC6 COL4A1 DCXR COL28A1 GAMT PRR4 FAM20A APBB1IP LAIR1 SIAE ELN CEP20 APOBR FST FDX2 TACC3 CD177 SFRP1 MLLT1 ITPA ENTPD2 SORD SFRP4 SNCG HSD17B3 TRIM21 CSF1R SPINK4 IL1RAP AGER COMP HEPACAM2 NRCAM SLIRP ANPEP ITGA2 NECTIN4 INPP5J NPTN ITGAX NLGN1 PODXL2 SSH3 PECR CD28 SUGT1 FGF7 BMP4 VMO1 ARG1 MEGF10 CDH2 NOP56 LTO1 GNAS RSPO1 PADI2 OPTC ENTPD5 LGALS3BP MYL1 HTR1B CFD LCP1 TNFSF13B BLOC1S2 ERCC1 SEMA4C NPL TTR IL36R TNFSF12 NPTXR GDF2 NOTCH1 CGA STC1 ENOPH1 NECTIN2 WAS CDA PTK7 APOC1 MRPL58 ENPP2 AFP RPL14 FHIT LIF NCAM1 TFF3 TNR CFHR4 CEBPB HSBP1 EFEMP1 SELL TNFRSF13C TLR3 CD40 HGFAC MRPL52 SEPTIN7 SCARB2 CPA4 ITGA6 PM20D1 NAMPT ARAF DPEP2 WIF1 SERPINC1 GAS6 NCAM2 COL4A4 LDLR DTX3 MYOM3 CLEC5A IFIT1 SCARF2 WASL LATS1 AKR7L IMMT LSM8 GUK1 CD8A SMAD1 CD207 ENPP6 FASLG RAB3GAP1 NPPC THOP1 PPT1 TNFRSF10C REG1A DCLRE1C ATG4A LAT2 KLKB1 ACTA2 NEFL CD27 DSG2 SCN2B ARG2 STAM RELT MFAP5 HSPB6 INSR RNASE10 FGFBP1 CTSB REG1B TMPRSS11D GSTM4 B4GAT1 COL3A1 CRX FABP5 KLK15 KIAA1549L CD93 TFRC

Column: 12933_2026_3273_MOESM2_ESM.xlsx-Supplementary_Table_S6-Unnamed_8
Genes (833): TIMP3 ERBB2 PPY VIT GAL PTH MLLT1 GALNT10 C7 IFNG MRPS16 BCAN TSPAN1 KRT19 HSD11B1 CACNA1C MARCO CA4 DKKL1 IFNW1 ITGAX GH1 ATRN NOS3 RSPO3 SPINT1 DNAJB8 GHRL CLGN TLR1 PROK1 CCN5 SMOC1 NELL1 CSTB HRC B4GALT1 SEPTIN9 F7 SH2D1A SELPLG RGS8 CXCL12 KLK7 ENOPH1 ATP2B4 CSH1 DHODH MEGF9 GSTP1 VMO1 SCARF2 IL12RB2 PAPPA PSME1 PM20D1 ISM1 SIGLEC10 ACE2 TSHB CEACAM19 IL4 FH KIF20B NT5C1A MYOC KLK4 IDI2 MCEE JAM3 SIGLEC1 WAS GFRAL CEND1 IL17A LAIR1 SLC39A5 HRAS HDDC2 PLTP IL5 PSRC1 DAND5 EFNA1 ADGRE2 KIFBP CCN1 IQGAP2 CAPG CD74 SCARB1 TTR FASLG TGFBR2 PRKCQ NPL GH2 BTN1A1 STAB2 EVPL OMG MIA SMAD1 WASF1 CILP DKK4 PKN3 SPINT3 RNF149 FOSB CPTP CD86 ITIH1 CA14 MEP1B CALCA KAZALD1 PRTG DNPEP CD2 DTNB AIFM1 CSF3 SMPD1 RARRES1 SAP18 MMP15 CLUL1 HIP1 NT5E NFASC PPP1R14D SERPINH1 AHNAK2 TNFSF14 FMR1 RNASE4 BST2 ITIH5 SERPINA11 CLINT1 FABP6 ENOX2 ROR1 NRP1 PIBF1 RNF4 LRTM1 NUDT2 WFDC12 CD177 ORM1 PADI2 BCAT2 RAB33A HMCN2 CD302 NME3 IGSF3 ICAM3 TIMP4 CD99L2 IGFBPL1 TNFRSF4 KIR2DL3 IL10RA C9 MYL1 PNLIPRP1 SERPINA1 CD300LF ANGPTL3 MED21 FRMD7 TYMP FGF23 MAPK9 C2CD2L MAPT PAGR1 CNTN1 MRPL52 GCG ADM CHI3L1 CCDC50 CRYBB2 LGMN PHYKPL FLT3LG CSF2 ARHGEF10 RTBDN ATP1B4 CLEC4C LECT2 SULT1A1 PCNA PFDN4 HPGDS SIRPB1 LEFTY2 CEACAM3 FCGR3B COL15A1 ENPP6 GIMAP7 CASQ2 HSPB6 TRIM26 DLL1 KLK14 LIFR PLA2G2A ARID4B SLITRK6 GMPR TNFRSF13C SLC39A14 IL15 GAS2 THBS2 SSC5D IGSF9 AGR2 OSCAR GNE IL32 NFAT5 KCNIP4 FMNL1 NPTN C1QBP PRAME CES1 CDK1 ITGA2 RGL2 EDN1 COMP GOLM2 IGFBP2 IL6R PTPRH COL9A1 KHDC3L COL18A1 TPSG1 F11 LAMP1 CLEC3B CEACAM1 SCN2B S100G RRM2B DCXR CCL27 PRG3 IGF2R IL33R CEACAM8 PLA2G10 SNCG DYNC1H1 TSLP TDO2 PCDH12 GATA3 RAD51 AIF1 ROBO2 FGFR4 SEMA3F CAPS COPB2 TAFA5 CCL13 MMUT TNXB IL3 HK2 IFI30 CTBS RAB39B PSMD5 LIF CRIP2 MRPL28 CLEC1A ISM2 DEFB116 APBB1IP SCG3 VCAM1 ERP44 AGRN KIRREL2 PVR SKAP1 HRG GHRHR FGFBP3 BID DYNLT1 POMC CA12 SLAMF8 ULBP2 ADCYAP1R1 HDGF KLK11 HIF1A LTB SORBS1 LELP1 LCAT RFC4 DAG1 SCN2A CKAP4 NPHS2 MORC3 FOLR2 VPS37A SPTLC1 IL19 HAVCR2 MMP3 CD7 BCAM COL5A1 CIMIP4 IL1RAP PLA2G7 DCBLD2 OGN GPA33 TBL1X GAS6 SPESP1 PILRA GGT5 IL2RB NINJ1 MEGF11 PLG ADAM12 SUMF2 LEP FBN2 CUZD1 CD99 RARRES2 NTRK2 SDC4 VEGFA SIRPA ART3 CGA TPSD1 OMP FCRL5 GFRA3 RBFOX3 NEB PCSK9 KLRC1 PVALB MBL2 KLK10 ARHGAP1 IL12B HS6ST1 TNR PPIE GABARAPL1 MYOM3 IGSF8 FAS CHM IL17C CCL15 CST3 LDLR PTPRN2 SEZ6L ZP4 CPXM1 HSBP1 ADRA2A TPRKB ARHGAP5 WIF1 CD33 CLEC12A ICOSLG CXCL13 PDCD1LG2 PYDC1 CHCHD6 LDLRAP1 SYNGAP1 CHGB NTRK3 VWC2L CTSD AHNAK PON1 IDS ATF2 CCL19 DSCAM CD160 IL17RB TNC F10 IMPA1 AP1G2 CRTAP MFGE8 CCL16 IL15RA LAMA4 CD70 CD2AP EIF5 CCL3 TPT1 VWA5A LRP11 SIGLEC15 SNX15 TRIM21 AGRP CD8A VASH1 CD207 TFF3 TMCO5A CCND2 C1orf56 IL22 AMOT TLR2 ADAMTS16 PLA2G1B ACSL1 ITPR1 GIP CLEC4M CSPG5 IMMT SATB1 SOWAHA KLRK1 ACAN PXN GET3 ISLR2 SMOC2 MET ANG CTSE FGF20 PGLYRP2 NHERF2 WFDC1 CLASP1 FCER2 CTRL SNAPIN COL4A1 CD3G IL20RB TNFRSF8 RNF31 SLC51B CDH2 NCAN DPT LBP ENTPD6 IL10RB RECK B4GAT1 LAG3 TLR3 FKBP7 FES S100A16 LILRA5 ATP5PO OBP2B NPY PDIA2 MUC13 CNTF ASS1 NTF3 CLEC6A SERPINA12 SAFB2 CPA2 GATD3 DTX2 COL2A1 RGMB SPP1 MTSS1 UPK3BL1 SPON2 CEACAM5 APOA1 CXCL6 LILRB1 NXPH3 BMP4 ACTN4 TXK CRYGD CBLN1 NFKB2 ADGRB3 DAPP1 ARHGAP25 MMP13 IL17F S100A14 FAM3B PRRT3 TNFRSF13B SIL1 TNN C3 REG1B DPP7 ECE1 EFCAB14 SMPDL3A CSF1R LTA LPL FNDC1 TMED10 SPAG1 CES2 CSRP3 GCHFR IMPG1 CR2 LRRC37A2 MEP1A NRP2 RET ELOB CD109 C1S ITGB6 CAMLG CPVL MXRA8 GRP LYPD3 GPKOW THSD1 RRM2 BCL2L15 GALNT3 TREH RWDD1 UMOD AK1 PRCP FCAR TNFRSF21 CDSN CHP1 RBP2 SIT1 MFAP3L SLITRK1 TP53 CDAN1 IFNL2 ADGRG1 SOD3 RNASET2 CFHR5 RLN2 ANGPT2 CLEC4A REG4 CDH5 PTH1R GIPR MYBPC2 ADA RASGRF1 KIRREL1 ZPR1 CTSV PNLIP LILRB5 SMTN CALCB C4BPB TOP1MT AAMDC SEZ6L2 CEBPB ICAM5 SMPDL3B PIKFYVE LGALS1 MYL6B SFRP4 SPINK4 SEMA7A KIAA1549 MAGED1 MAPK13 CD48 SERPINB9 PTTG1 FAM3D HAVCR1 FCGR2B PPP1R12B CCL20 CSNK2A1 KLRB1 PRKAG3 PAM IL16 LTA4H IL36R PSMD1 CCL23 CXCL17 NAGK CDHR1 MAP1LC3B2 LEPR SERPINI2 ARNT TNFRSF11A PTK7 PLXNB2 AMY2B IL1RN MRPL24 TF APOBR DRC8 MRPL58 AMIGO1 GFAP CBLIF MFAP3 EXOSC10 CD164 TCN2 GOT1 PRR5 GALNT2 ENPP5 NFIC OFD1 SF3B4 CABP2 DDX25 PSPN CPE RNASE1 CD209 PPP3R1 ITGAM CD300LG PSMA1 C1QTNF1 NMI CD34 PRSS8 DNER LCP1 CLEC10A CALY SLAMF1 EPS8L2 STX1B GCC1 SERPINA4 NFATC3 S100A4 ANPEP TMPRSS15 C5 THBS4 USP47 DCUN1D2 MDGA1 SELENOP SPOCK1 SCIN TMOD4 CDC27 PLAU VSIG4 KCTD5 ALPP TNFSF13 CC2D1A JAM2 BATF HBZ MAMDC2 COL24A1 EDDM3B DMP1 MAN1A2 COLEC12 PRDX1 PDGFRA PIK3IP1 ATP6V1G2 CDC123 SCRG1 VAT1 TCL1B PON3 LPA MYCBP2 VSNL1 CA2 NOS2 CCL28 ANXA5 FLT4 GKN1 PDCD6 PTPN6 TET2 TREML2 SLAMF7 CTSO LY6D CCL18 TMEM25 NPTX2 S100P TFPI AREG SLITRK2 BPIFB1 CD82 WFIKKN2 IL13 TP53BP1 PDCL2 PIGR KIT DGKZ DSG4 SIGLEC7 FSTL1 CALB1 FGF16 TGFBR3 ASPN MAVS ANGPTL4 KIAA0319 SFRP1 CCN2 SETMAR NME1 VSIG10 OPTC CHIT1 AKR1B10 FGF19 VTA1 CGN MUCL3 CLMP SYAP1 NPHS1 CARHSP1 SCGN DPEP1 ITM2A CPAP DSG2 RABEPK TGFB1 CDH15 JMJD1C GFRA2 PI16 EGFLAM GHR GPR15LG VTCN1 BEX3 PRSS22 PLAT FST COX5B ARMCX2 ELAC1 WFIKKN1 TNFRSF12A IRAG2 CD244 ENO1 PRSS27 SUMF1 ADAM15 NRTN ADAMTS8 AHSA1 IGFBP1 NPPC CPA4 LRIG1 CADPS OSBPL2 SCLY STX16 NDST1 PTX3 CBS GLRX5

Column: 12933_2026_3273_MOESM2_ESM.xlsx-Supplementary_Table_S6-Unnamed_12
Genes (776): FSHB IL1RN SF3B4 FABP3 RLN2 PNMA2 REN KIT PLXDC1 CHGB IL33 PNLIP MET CEACAM16 NOMO1 OSM PLA2G7 RRM2 GABARAP SERPINA11 RIPK4 TFPI2 LYPD8 PRRT3 CR2 WFDC12 NAP1L4 MEGF9 IMMT C1QTNF9 YES1 PON3 NPY SOWAHA SERPINA4 COL15A1 EDIL3 SOD3 PHYKPL MTSS1 PPM1A MSMB HYAL1 CTSV OMG SERPINA1 CFP GLO1 CD33 CCDC50 COL4A1 SEZ6L ODAM QDPR LELP1 CEP152 CTSE CCT5 LGALS4 IDO1 ADAM12 FGF21 SCGN SBSN NMT1 PRDX5 IZUMO1 HMOX1 DCBLD2 DAPK2 PIKFYVE PRDX6 VSIG4 PPM1F ALDH3A1 SPINK6 ISM2 FLT3LG TPK1 GALNT3 SPON1 CSNK2A1 PRELP FASLG DSCAM MRC1 EPHA4 CES1 PSG1 GH2 GDF15 LMOD1 IL4 LY9 NUDC GCNT1 BRD1 ADGRE1 RARRES2 VCAM1 ITGB2 YAP1 CEACAM5 GUCA2A PRSS27 ATRN CHRDL1 IRAG2 IMPG1 IL10RA ENPP5 IGFBP3 ANK2 APBB1IP RAD23B CLEC14A LGALS1 L1CAM NOS1 TET2 PTPRR AIFM1 MAPK9 FAM3D NRTN CPXM2 SUMF1 SOST S100A4 SMPD1 INSL5 PFDN4 DOK2 HSDL2 COX5B C4BPB LILRB5 KLK8 TXNDC15 C1QTNF1 VPS37A PSME1 EFNA1 LRP11 ANGPTL4 THBS4 SPINT1 CXCL17 PIK3IP1 PCNA FAP SORCS2 COMT ATP2B4 ENTPD5 PLXNB2 FGFBP1 SRPX S100P GBA1 LCP1 NTRK2 HSPB6 PQBP1 TGFB1 AGRN PMS1 IL17A EVPL PTTG1 CHRDL2 PON2 FCN1 ASPN ASPSCR1 PXN LAIR1 NME3 CLUL1 ADM FUT8 RGL2 ANGPTL3 TLR3 CD300LF CLSPN SPTBN2 PTPRZ1 CREG1 NFASC LRRC38 SNX15 TYRO3 RAB6A APOA2 CA7 CLEC12A PTX3 IGF2R F11 ATOX1 FABP6 ANG ARHGEF1 CEACAM21 FKBP7 SCARF2 LEP CLEC4G SMAD2 PDRG1 CR1 CD164L2 TTR GCLM PPL HSBP1 FGFBP3 IGDCC3 SPARCL1 CCN3 GHRL RNASET2 LSP1 LTBR SEMA4C MAGEA3 PENK EPS8L2 DUSP3 RAD51 SSC5D SULT1A1 DKK4 TNXB TADA3 CLEC6A CRTAC1 GSN FCER2 SATB1 COL9A1 HAVCR1 NMI HIP1R TTF2 WASF1 CCL16 TPMT IL18RAP PILRA SLC34A3 TNN VWA5A CLEC4C CRYBB2 HGF MMP12 TNFRSF19 LBP PLAT NRP1 SNU13 KAZALD1 TMEM25 TNFRSF4 DEFB116 TRIM21 LRRC37A2 PPP1R12B CLEC11A TNFSF13 SH2D1A CLMP DCXR CLASP1 SLC39A5 PRL GIP STAB2 VSIG2 DTX3 AAMDC TNFSF14 CD86 KIR3DL2 SIT1 CEP350 GFRA1 TLR1 SLC39A14 VWC2L DNAJB1 MUC13 CASP4 NXPH3 IL32 F7 NOTCH2 TNFRSF13B RUVBL1 TERF1 CBLIF CCDC80 GP2 BID KLRF1 SMAD1 CLEC4A BAG4 CPA4 FURIN GAST GPR15LG COL6A3 BRD2 LAMP1 CRTAP NOS2 TAP1 ACE2 PI16 TNPO1 DPP7 HDGF TPPP3 FOLR2 ENTPD2 ANPEP CPVL IL6R NFKB2 EGLN1 PTH TIMP2 BST1 DPEP1 FCN2 CCL3 CTSD PRSS22 ROBO2 KLK13 RBM19 RSPO3 SAT1 LAMP2 IL10 NEFL LTA4H CX3CL1 KRT6C GPNMB QSOX1 ITGB7 TFF1 USP47 CHIT1 SKAP1 C3 NPHS2 IL17RB LCN2 PTPRF PLTP CADPS TIMP4 HSD17B3 GAS6 CCL21 ASAH2 MATN3 EPO FLT4 IVD ARHGAP5 CLEC3B TNFSF12 LDLR NMRK2 BNIP2 FCRL5 GP1BA CD34 SMOC2 FGFBP2 HGFAC PPME1 SMOC1 MAVS MMP13 CCL27 KEL ACP6 GET3 DPT FAS SMPDL3A LRP2 PDE1C CASP1 MMP3 FCGR2B GFRAL SCRN1 NPTN EIF4EBP1 IL11 AP1G2 CCN1 CRYGD NINJ1 SLIT2 SUMF2 IFNAR1 S100G AMY2B FGF19 LSM1 CA2 DLK1 ITGB6 IL5RA B4GAT1 AGBL2 KIRREL2 MCAM VMO1 RWDD1 SEMA3G LRTM2 TGM2 LILRA3 CDH2 LAG3 BSG LEFTY2 TNFRSF21 CD22 KLRC1 LRIG3 PPIE BAG3 PLA2G1B TIGIT OSMR BCAN RBKS TFF2 IL16 NUDT2 CA4 PPY GKN1 SLAMF6 SIRT5 ANKRD54 DYNC1H1 PON1 FOLR3 ASGR1 GOT1 ISM1 ADRA2A PRSS2 BLOC1S2 VSIR IMPA1 CXCL5 RNF31 GSAP VTCN1 INPP5D NADK PBLD LPL KIF20B TMPRSS15 MFGE8 P4HB GRP NAMPT KRT19 INHBB TNFRSF11A SERPINA12 IGFBPL1 TNFRSF8 PRDX1 CD109 BRME1 ANGPTL2 GHRHR CPOX CEACAM20 FGFR4 CSTB NRP2 PTH1R COLEC12 DAG1 AHNAK2 NCR1 IL18R1 CCL11 ART3 B2M GAD1 GYS1 CIT KLK11 FRMD7 C2CD2L CD93 GAL GALNT2 AFM CRIM1 SLAMF7 FLRT2 C1orf56 SYAP1 TRIM26 HRG NUP50 LRIG1 AMBN IFNG NDRG1 IGSF3 UBQLN3 CTSS PLA2G2A CFHR5 CXCL16 CD164 GPA33 SNED1 FETUB TSPAN1 WFDC2 MEGF10 RPL14 SPON2 PPP1R14D DNAJB8 LAYN SORBS1 FAM3B NCAM1 ERN1 CCL20 IL22 TXNDC5 DDX25 ACSL1 AMBP CD48 RPA2 GPC5 CRHBP GGT5 CAMLG SIGLEC9 NGRN BAG6 SYNGAP1 SYT1 BOC F10 TGFB2 NDST1 MARCO HBZ CD160 CD38 SIGLEC10 IGDCC4 GPR101 COL5A1 SERPINI1 UMOD SPTLC1 PRSS53 SNCG CLTA AKR1B1 CSRP3 ANXA5 TFPI GCG CEBPB MB ICOSLG LYSMD3 RBP2 QPCT HMGCS1 CDH5 CLPS ANGPTL7 SCG2 PGLYRP4 CDNF TOP1MT CCN5 FLT3 LGMN CUZD1 PER3 SLAMF8 GCHFR CA14 FLT1 CNTN2 MED21 HSP90B1 COL18A1 SCPEP1 CCL17 ADAMTS13 LTBP3 DKKL1 NOTCH3 BMAL1 NTF4 RCC1 WWP2 GABRA4 AGR2 DIPK2B FGF16 WARS1 CXCL12 IGFBP1 RGMA CNTN3 IL33R PRCP SEC31A TREH PTPN6 GRIN2B TEF ENDOU TSPAN15 LIFR SNAPIN TPPP2 IQGAP2 AGRP MFAP3L LPO CD82 CLSTN3 TFF3 LTA NAGK NBL1 CLEC1A ADGRB3 SERPINA9 COMP CD3G AMIGO1 PLAU PSMA1 GSTA1 PTGR1 HIF1A IGFBP2 CPE IL5 MCEE CLC APOH CALB1 NRCAM PDIA3 SUOX VTA1 PRKCQ C9 HRC JAM2 MERTK MEP1A CD300LG CTSO ARHGAP1 SAP18 GOLM2 PSPN TEK IFNW1 ATP1B1 SEZ6 FCAR MEPE THBS2 MYO6 ENO1 PVR HDDC2 NAAA GH1 IL1RAP LCAT SPINT2 DBH TMPRSS11D TIMD4 SHBG EPN1 BCL2L15 SELPLG HSPB1 FMNL1 CILP WNT9A DSG4 FCGR3B TAFA5 LECT2 PYY CD2AP EXTL1 CGA PSMD5 RNASE4 ARSA BMP4 SCN2A RASGRF1 PLA2G10 KLK4 HS6ST1 TPRKB RNF4 CDK1 PDCD1LG2 SEMA3F RFC4 NTRK3 CTSH MLN PODXL LPA MYOM2 SMAD5 GNE GALNT10 WIF1 FZD10 GIMAP7 RARRES1 BST2 MXRA8 CCER2 TREML2 SIGLEC7 OBP2B NTF3 BPIFB1 ST3GAL1 VWC2 APOF DDC ADAM9 DSG2 ARHGEF5 CSF2 ADGRG1 CCL18 BANK1 HMCN2
